Paper: PMC10307727
Gene lists read by software from the paper's tables and supplementary files (Rummagene). Names were converted to human gene symbols, whatever the organism studied; row order is not kept.

Column: 18_2023_4836_MOESM1_ESM.docx-8-Gene_expression_analysis_by_qRT-PCR_primers
Caption: Supplementary file1 (DOCX 6505 KB)
Genes (5): SCNN1D, SCNN1A, B2M, ANO1, CFTR

Column: 18_2023_4836_MOESM1_ESM.docx-15-Gene_abbreviation
Caption: Supplementary file1 (DOCX 6505 KB)
Genes (58): VIL1, EPCAM, STIM2, ATP2A2, AMY1C, CCNE1, ATP2B4, ORAI2, AMY1B, CCNB2, SPESP1, MYO6, CCND2, SCNN1B, CCNA2, CCNA1, ORAI3, EZR, STIM1, USH1C, SCNN1A, SCNN1G, CHGB, CHGA, CFTR, LGR5, CCNE2, CAMK2B, CAMK2D, SCNN1D, ATP2B1, PLS1, CDH5, HES1, ATP2A1, SLK, SOX9, ATP2A3, AMY1A, CAMK2G, INS, CDH1, CCNQ, CCND1, MYO1A, KRT19, ORAI1, OCLN, ATP2B3, ACTG1, MYO7B, PIEZO1, ATP2B2, CCND3, CCNB1, PPY, CCNB3, CAMK2A

Column: 18_2023_4836_MOESM2_ESM.xlsx-human_pancreatic_organoid_TPM-hPOCs
Caption: Supplementary file2 (XLSX 21 KB)
Genes (69): USH1C, SCNN1D, SST, INS, PPY, CCND2, OCLN, SLK, ANO6, ATP2B2, ATP2A3, ANO3, KRT19, ATP2B4, ATP2A2, SCNN1G, CCNA1, EZR, CCNB1, ANO7, AMY1A, AMY1C, CCNB3, CAMK2A, MYO7B, CCNE2, MYO6, CCND3, CAMK2B, VIL1, CHGA, ATP2B1, SOX9, MYO1A, EPCAM, ANO10, ANO8, CDH1, SCNN1B, CAMK2G, ANO9, ORAI2, CCNA2, CCNE1, CAMK2D, LGR5, ESPN, CFTR, STIM1, ANO2, CCND1, ANO5, ATP2B3, ACTG1, ANO1, ORAI3, CCNQ, PLS1, ORAI1, CDH5, ANO4, ATP2A1, CHGB, PIEZO1, STIM2, SCNN1A, HES1, CCNB2, AMY1B

Column: 18_2023_4836_MOESM2_ESM.xlsx-human_pancreatic_organoid_TPM-Unnamed_1
Caption: Supplementary file2 (XLSX 21 KB)
Genes (68): SST, MYO1A, ANO2, CCND2, ANO6, SCNN1B, SCNN1G, ATP2A2, ATP2B2, ANO4, ANO10, STIM1, VIL1, ATP2A1, AMY1B, AMY1A, CCNB1, SCNN1A, CAMK2A, OCLN, MYO6, INS, ATP2A3, CCNB3, CAMK2D, SOX9, CDH1, PIEZO1, ATP2B1, EZR, STIM2, ANO5, CCNB2, KRT19, CHGB, ANO9, SLK, CCNQ, ANO8, USH1C, CCNE2, CHD5, ESPN, PLS1, ATP2B4, CAMK2B, CCND1, ANO3, ORAI2, ANO7, PPY, ORAI3, CHGA, EPCAM, ACTG1, SCNN1D, CAMK2G, CCNA1, ATP2B3, CCND3, AMY1C, ANO1, CCNA2, MYO7B, CCNE1, HES1, CFTR, LGR5
